Source: Rummagene, which extracts columns of genes from supplementary tables. Genes are given as human symbols even where the study used another organism, and not in the table's order.

Genes (74): ACADM ALDH18A1 ANKRD52 AP1G1 ATG14 AUH BABAM2 C12orf75 CCZ1B CEBPZOS CEP152 CLEC17A CMTM6 COPG1 CSF2RB CYP4F3 DNAI4 EEF2K EIF3C ERAP2 ETV6 FBXO46 GCC2 GGA2 GLMN HERC1 HNRNPA1L2 IKBKE ITGAE KLHL22 LOXL2 LTAP1 MADD MAPK14 MTMR9 MYO1E MYO6 NPIPB6 NSD2 PCNX1 PHTF2 PMVK PPIP5K2 PRIM2 PRIMPOL QSER1 RABEP1 RABEPK RALBP1 RNGTT RTTN SCAF11 SDHA SIL1 SLC30A7 SLTM SMC3 SPATA6L SPATS2 SPTLC1 SUDS3 TAF1B TANK TMEM181 TMEM38A TNFRSF1A TP53INP1 TRIM38 UBE2Q2 USP22 VRK2 WDR27 WWP2 ZNG1A
Column: 13073_2020_740_MOESM1_ESM.xlsx-ereMAPs_BLCL-Unnamed_17
Caption: tissues were downloaded from the Genotype-Tissue Expression (GTEx) on the dbGaP portal (accession number phs000424.v8.p2.c**1**)  Additional file 1: Table S1. Accession numbers of RNA-seq data used in this study. Table S2. Expression levels of ERE families in human tissues. Table S3. Tissue specificities of ERE families. Table S4. Information concerning samples used for immunopeptidomic analyses. Table S5. Characteristics of ereMAPs identified in B-LCL samples. Table S6. Characteristics of ereMAPs identified in OVCAR-3 cells

Paper: PMC7189544
